Gene lists read by software from the paper's tables and supplementary files (Rummagene). Names were converted to human gene symbols, whatever the organism studied; row order is not kept.

Genes (35): AMIGO1, B2M, BHLHE40, CXCL1, CXCL14, CXCL8, DUSP1, DUSP4, ENC1, EOMES, EREG, FGD4, FLI1, FOXO3, GAPDH, GDF15, GFPT2, HBEGF, HES1, IER3, IL1R1, IL6, LOX, MAOA, NEXN, NRG1, PIK3R1, SCNN1B, SEMA6A, SERPINB2, SPRY4, TBP, TGFA, TNFAIP3, VEGFA
Column: pone.0080742.s012.doc-0-Gene
Caption: triplicates and normalized either on GAPDH, B2M and TBP. Primer sequences are listed in **Table S2**  List of primer sequences used for Real Time PCR in a Microfluidic Dynamic Array (Fluidigm® Real-Time PCR). (DOC)  Click here for additional data file

Paper: PMC3829939
